Paper: PMC3108834
Gene lists read by software from the paper's tables and supplementary files (Rummagene). Names were converted to human gene symbols, whatever the organism studied; row order is not kept.

Column: M110.004929.nxml--i
Caption: **Table II**  A list of top-10 physical contacts inferred by the ISA score. For each physical contact, the number of supporting spoke observations (Si→j and Sj→i), number of supporting matrix observations (Mi,j), rank under the other scoring schemes, and number of distinct supporting SGD literature references are listedUBP2RFA1HAT2HIF1HHT2SRB4SPT16UBA2
Genes (5): ACVRL1 HIF1A MED17 SUPT16H UBA2
